Source: Rummagene, which extracts columns of genes from supplementary tables. Genes are given as human symbols even where the study used another organism, and not in the table's order.

Genes (11): HSD11B2 SCNN1G WNK1 AGT SCNN1B CYP11B1 WNK4 CYP17A1 SCNN1A NR3C1 NR3C2
Column: v1.xml-Table_1-Gene; v1.xml-Table_3-Unnamed_0

Genes (8): SCNN1B WNK1 DBP SCNN1A NR3C2 SCNN1G WNK4 ATP2B1
Column: v1.xml-Table_4-Gene

Paper: PMC3548950
